Paper: PMC3735498
Source: Rummagene, which extracts columns of genes from supplementary tables. Genes are given as human symbols even where the study used another organism, and not in the table's order.

Column: pone.0071099.nxml--Unnamed_0
Caption: we identified a small number of genes where expression appeared to change following demethylation (**Table 1**)  Summary of AZA and DAC regulated genes following CGI demethylationGene namePFN2TFAP2AFLOT1PKIBKLF6KCTD12HSPA2FOSGPX4NCAPH2
Genes (10): FLOT1 FOS GPX4 HSPA2 KCTD12 KLF6 NCAPH2 PFN2 PKIB TFAP2A

Column: pone.0071099.s020.xls-Table_S7_txt-Unnamed_1
Caption: Expression data with gene regulation > 2 folds for mock and drug-treated SKM-1 cells.SKM, AZA, and DAC refer to expression level of corresponding samples MOCK-, AZA-, and DAC-treated cells respectively. AZA/SKM is the ratio between AZA- and MOCK-treated SKM cells. DAC/SKM is the ratio between DAC- and MOCK-treated SKM cells. DEM/CTL is the mean of ratios from AZA/SKM and DAC/SKM.(XLS)  Click here for additional data file
Genes (178): ACSL1 ADAMDEC1 ADAMTS1 ADAMTS5 ADCY1 ADGRA3 AIFM2 ANXA2 ARHGEF3 ATP8A1 AUTS2 BCL2 BHLHE40 BSG BST1 BST2 C1orf21 C3 CAPG CARD10 CCL18 CCL4 CCND2 CD55 CDH2 CEP70 CHI3L1 CITED2 CLC CLGN COL15A1 COL4A5 CST7 CTSD CXCL8 CXCR4 CYBB CYTH4 DEPTOR DUSP1 ECM1 EFHC1 EFNB2 ERBB4 ERG28 F13A1 FCER1G FCGRT FCN1 FLNA FLOT1 FLT3 FNBP1 FOS G6PD GALC GART GATM GJA1 GPC3 GPM6A GPM6B GPR65 GPR85 GPX4 H2BC12 HCST HLA-DMA HNRNPD HPSE HSPA2 ID2 IFI44 IFI44L IFI6 IFIT1 IFITM1 IL1B INAVA ISG15 ITM2A JUN KCTD12 KIT KLF4 KLF6 KLHDC7B LHFPL6 LMNA LMO2 LPAR5 LPXN LY96 MAP2K6 MARCKS MAST4 MATK METTL9 MLLT11 MMP9 MS4A7 MVP MX1 MYDGF MYO1B N4BP2L2 NCF2 NDRG1 NR4A2 NT5DC2 OPTN PAQR6 PBDC1 PECAM1 PFN2 PILRA PKP4 PLAUR PLK2 POLR2E PPIF PRKACB PSAP PTPN13 PTPRF PTPRK RAB38 RAC2 RADX RGCC RGS1 RGS16 RHOB RHOBTB1 RSRP1 RUFY3 S100A8 S100A9 S100P SELENOP SELENOW SERPINI1 SGK1 SLC16A3 SLPI SNCA SPP1 SRGN SRPX STAR STIP1 TARP TBL1X TENT5A TES TFAP2A TFEC THBD THEMIS2 TM6SF1 TMEM45A TMT1A TNF TNFRSF21 TNFSF13B TREM1 TRIB1 TRIB2 TSPAN7 TYMP TYROBP UBA7 UCHL1 WDR19 WWC3 ZFP36L1 ZFYVE21 ZNF395

Column: pone.0071099.s019.xls-Table_S6_txt-Gene_name
Caption: CGI methylation data for 803 demethylated regions in mock and drug-treated SKM-1 cells.Columns as indicated. CpG no. refers to the number of CpG positions within the associated CGI. Values are given as the mean log-ratio of four replicate samples; variances indicate the maximum internal variance for the three replicate groups; fscore indicates the variance between sample means divided by the sum of the internal variances.(XLS)  Click here for additional data file
Genes (605): AACS ABTB2 ACAP3 ACOX3 ACOXL ACSL6 ACTN2 ACTRT2 ADAM15 ADAM19 ADAM8 ADAMTS9 ADAMTSL5 ADAP1 ADCY9 ADD3 ADGB ADGRB2 ADRA1A ADRA1D ADRM1 AFAP1L2 AGAP1 AGFG2 AGO1 AGRN AIFM1 AJUBA AKAP5 ALG10 ALG12 ALLC ALOX12 ALOX5AP AMOTL2 ANKDD1A ANKRD13B ANKRD37 ANXA2R AP1S1 AP3B2 AQP3 ARHGAP23 ARHGAP27 ARHGEF10L ARHGEF19 ARL4D ARMH4 ARRDC2 ASCL4 ASL ASRGL1 ATOH1 ATP2B4 ATP6V0C ATP8B3 B9D1 BAHCC1 BAHD1 BARHL2 BARX1 BCAS3 BCL11B BCL6B BCL7C BCR BEST4 BICDL2 BIK BIRC2 BMI1 BMS1 BRME1 BSX C12orf56 C16orf82 C18orf21 C1orf159 CA4 CACNB1 CALCA CAMKK1 CASZ1 CATSPER1 CBX4 CCDC106 CCDC8 CCDC9 CCDC9B CCL21 CCNO CD160 CD19 CD38 CDC20B CDC34 CDC42EP5 CDH22 CDK4 CDS1 CEP41 CERS4 CHST3 CIITA CIRSR CLCN7 CLEC3B CLIP2 CMTM4 CNGB1 CNIH3 CNPY1 COL11A2 COL18A1 COL2A1 COL9A2 COMMD3 CPEB3 CPNE3 CRACR2B CREG2 CRLF1 CROCC CRYBA2 CSTB CTSB CUEDC1 CXCL16 CYP26B1 DAB2IP DENND2D DHX58 DIP2C DKK1 DLL3 DLX2 DLX3 DMBX1 DMPK DNAH11 DNAJC4 DNAJC7 DPP10 DPYSL2 DRC5 DTNB DUOXA1 DUSP4 EBF2 EFNA2 EFNA3 EFNA4 EGLN2 EGR2 EGR3 ELL3 ELOVL2 ENTPD3 EOMES EPAS1 EPB41L4A EPHA7 EPHB3 EPHX3 ESRP2 EVA1C EVX2 EXOC6 EYA1 F10 FA2H FAAP100 FAM131B FAM174B FAM219A FAM47C FASN FASTK FAT1 FBXL12 FBXL5 FGF12 FHIP1A FIBP FIGNL1 FLNB FLOT1 FLT1 FN3K FOS FOXB1 FOXC1 FOXD1 FOXP4 FOXQ1 FRMD1 FUCA2 GABRA2 GALNT16 GALNTL6 GAPDHS GAS2L1 GCC1 GDF10 GDNF GDPD5 GET4 GFI1 GFRA1 GLI4 GLIPR2 GLIS1 GNAL GNB2 GNG4 GNG7 GPC1 GPC4 GPR101 GPR162 GPRC5B GPRC5C GPX4 GRIN1 GRIN2D GRIN3B GSE1 GTF2H4 H1-10 HAAO HACD4 HAP1 HCRTR1 HDAC4 HELZ2 HIVEP3 HLCS HMGA1 HNRNPA0 HOOK2 HOXA11 HOXA13 HOXA9 HOXC4 HOXD13 HOXD8 HS3ST3B1 HS3ST5 HSPA2 HUS1 ICAM1 IFFO2 IFT172 IFT38 IL4I1 IMPA1 INA INPP5E IRX5 ITPR3 JAK2 KALRN KAT2A KAZALD1 KCNC1 KCNC4 KCNH3 KCNH4 KCNK12 KCNK9 KCNN1 KCNQ1 KCTD1 KCTD12 KDM4C KDM6B KHDRBS3 KLC2 KLF16 KLF4 KLF6 KRI1 KRT12 KRTCAP2 LARP1 LBX2 LDLRAD3 LGR5 LHX4 LIN7B LMNTD1 LMO1 LOC728743 LONRF3 LPCAT3 LPIN1 LRFN2 LRRC27 LTBP3 LYPD3 LZTS1 MAFA MAGI1 MALT1 MAMLD1 MAOA MAP2 MAP2K2 MAP9 MAPRE2 MB21D2 MECOM MEIS3 MEX3A MICB MKI67 MLXIPL MMP11 MOB2 MOB3A MPHOSPH9 MRPL43 MSH6 MSX2 MTCL2 MTURN MUC2 MYB MYLK2 MYO1F MYO3A MYOD1 NAP1L4 NARF NAT16 NAXD NCAPH2 NCF4 NCOR2 NEIL1 NEUROG2 NFATC1 NFATC2IP NFIB NFIC NFIX NFKBID NKD2 NKX1-2 NKX2-2 NOTCH3 NPPB NPPC NR2E1 NR4A1 NR4A3 NRTN NRXN3 NUAK1 OAZ1 ODAD4 OLFM2 OLFML2A OLIG3 ONECUT2 OSBPL11 OSBPL5 P2RX2 P2RX3 P3H4 PAPOLA PAX2 PAX3 PAX6 PAX7 PCDH1 PCDH7 PDE4C PDE4DIP PDGFRA PDX1 PDXK PEA15 PFKFB3 PFN2 PGAM5 PGBD5 PGR PGRMC1 PHF19 PHF21B PHKG2 PHLDB1 PHRF1 PIM1 PKIB PKNOX2 PLAGL1 PLCB3 PLD3 PLEKHA7 PLPP2 PLTP PLXNA2 PODXL2 POLR2I POU3F3 POU6F1 PPP1R2C PPP1R3C PPP2R2B PRDM12 PRDM16 PRKCB PRKCG PRKCZ PROX1 PRPH PRPS1L1 PRR5 PRR5L PRR7 PRTN3 PSD2 PSMD8 PTGFR PTOV1 PTPN21 PTPRU PURA PYY RAB3A RABEP1 RALGDS RAPGEFL1 RASA2 RASGRP1 RASIP1 RASSF5 RAVER1 RBBP7 RBFA RBM47 RCOR2 RHBDL1 RHOV RIMS2 RNF4 ROBO3 ROPN1B RPL37 RPS5 RPS6KA3 RREB1 RTBDN RTEL1 S100A10 S100A13 SAMD11 SCARF2 SCGB3A1 SCUBE3 SDC1 SEC63 SEMA3B SEMA3F SEMA6B SERP2 SETD1B SEZ6L2 SFMBT1 SFXN3 SHB SHF SHISA3 SHROOM1 SIM1 SIM2 SIX2 SIX3 SKOR1 SLC12A9 SLC15A4 SLC19A1 SLC25A1 SLC25A22 SLC25A39 SLC30A10 SLC4A11 SLC7A3 SLC8A2 SLIT1 SLIT2 SMARCD2 SMARCD3 SMTN SNRPF SNX18 SNX21 SOCS2 SOX12 SOX7 SP8 SPAG4 SPAG6 SPATA25 SPHK2 SPIRE2 SPMIP6 SPTBN1 SPTBN4 SRC SRP68 SSBP4 SSTR2 ST6GALNAC6 SUSD5 SYCE1L SYCP2 SYT7 TBC1D16 TBC1D2 TCF7 TCP11 TDRKH TELO2 TFAP2A TFEB TGIF2 THSD7B THTPA TIMM17B TK2 TLX1 TMEM158 TMEM17 TMEM185B TMPRSS6 TMPRSS9 TMSB10 TNF TNFRSF11A TNFRSF8 TOMM20 TPM2 TRAF1 TRAPPC3 TRIM62 TRIM71 TRNP1 TRPC1 TRPC7 TSC22D1 TST TWIST1 TXNDC16 TXNRD2 UAP1L1 UBALD1 UBTD1 UBXN6 UNC13A USP36 UTS2R VASH1 VGLL4 VILL VPS28 VSTM2B WDR54 WDTC1 WFIKKN1 WNT5A WNT6 XYLT2 ZAP70 ZBED3 ZBED4 ZBTB32 ZBTB8A ZDBF2 ZFPM2 ZFYVE28 ZIC3 ZNF10 ZNF217 ZNF236 ZNF273 ZNF304 ZNF318 ZNF331 ZNF385A ZNF396 ZNF470 ZNF48 ZNF496 ZNF503 ZNF507 ZNF518B ZNF575 ZNF597 ZNF703 ZNRD2 ZNRF1 ZZEF1
